Gene lists read by software from the paper's tables and supplementary files (Rummagene). Names were converted to human gene symbols, whatever the organism studied; row order is not kept.

Genes (8): CD163 CD68 CD80 LAMP1 LAMP2 MAP1LC3A MRC1 SMN1
Column: 12989_2021_Article_398.nxml--Antibody
Caption: and total collagen deposition, respectively. Immunohistochemistry experiments were performed using antibodies described in Table **2**  List of antibodies used in the studyCollagen ICollagen IIISMATGF-ßCD107bCD68CD80iNOSCD163CD206Arginase-1LC3LAMP-1Atg-5

Paper: PMC7852145
